Paper: PMC9667367
Gene lists read by software from the paper's tables and supplementary files (Rummagene). Names were converted to human gene symbols, whatever the organism studied; row order is not kept.

Column: v1.xml-Table_1-Gene
Genes (5): KCNJ5, CACNA1D, CTNNB1, ATP1A1, ATP2B3
